Paper: PMC2987760
Source: Rummagene, which extracts columns of genes from supplementary tables. Genes are given as human symbols even where the study used another organism, and not in the table's order.

Column: 1756-0381-3-7-S1.XLS-gene_lists-Additional_file_1_Differentially_expressed_genes_reported_in_Drosophila_model_and_DS_studies
Caption: matching with human homologs of PTZ regulated genes (for gene lists, see additional file **1**)  Additional file 1Differentially expressed genes reported in Drosophila model and DS studies. List of up- and/or down-regulated genes reported by Mohammad et al., Esposito et al., Lockstone et al. and Mao et al  Click here for file
Genes (1019): MEN1 ATP5PD TECR PPP2R1A ZNF84 SLC18A3 GULP1 KCNJ5 GTF2A2 SPON1 DNAJB6 RBM28 MTFP1 RAB2A PLS3 ZFHX4 LLGL1 GMFB JAK2 EHD1 CIB1 GRP LEF1 MSN VEPH1 FCHSD2 AP2A2 SRRM2 SYT11 BRAF CNOT2 HES1 CHRD HADHA MAPK15 ZFP90 PARD3 SMAD2 PGA5 KCNK6 HNRNPUL1 CAP1 ACTR3 ACADSB AFDN PCNA SRP68 HNRNPF ZNF593 GLUL UBE2V1 TAF9 GNAO1 LARS2 TUBGCP2 GNAQ ARL4A PGAM2 PDE8B MGAT2 MYO1B USP47 ADRM1 RAB8A HHAT USP9X POMT2 SLC75A1 VLDLR DENND4A APC2 CRP ATP6V0A1 PRODH CLIP1 KCNN3 PSMA6 ISCA2 MTCH2 PRKAR2A ACTA2 XXYLT1 SSU72 ATP1A3 FLNA ARC DBT KCNH8 CYP3A4 UBE3A CLASP1 ZMYM4 PLCG1 PTPRN SYT4 MMS19 XPC HMGB2 NOS1 ACTG1 KIF3B TBC1D10B CYFIP2 RPN2 DUSP7 PRKCE NDFIP2 ATP6V0D1 HYPK EIF4E ELL2 DSC1 PRKAR1B CERS5 TUFM ELOVL6 ATP5F1A PIGO HYI TAF6L PDHA1 ACVR2A REG3A MARK3 ACER2 SV2B VDAC2 SCYL3 RECQL5 BMAL1 SIN3A UPF3B EFR3B RRM2 GOSR1 UQCRFS1 ECE2 MAPK11 RPL27 GBE1 WNT4 NUP153 CPEB4 MSTN RHO MNAT1 FOXF2 CS FBXL14 TNRC6C RPS12 CAMK2D GNB1 CCK SYAP1 UBP1 FST PCYT1A CAPS SNX6 DAP RBP7 GPD1 EIF4G3 CPSF6 PPAT AP1M1 AGO1 ATP5MC3 RNF11 ARIH1 AKTIP SMG1 ATM NSMF PPP2R5D ADSS1 DNAJC17 PA2G4 TOB1 MRPL37 HPCAL1 CACNA1A KIF5B DMAP1 ATP6V1C1 STK38L NAPG CCNY TLL1 HNRNPR TMEM35A RPUSD2 FEN1 LRRC15 CNN3 STIP1 LRRC2 METTL4 SRSF1 PRDX5 ATP6V1E1 CADPS PIK3C3 NAGLU RPN1 DNAI1 JPH2 ARL8B MRAS PEX6 ANKH ZMIZ1 MED24 SHOC2 ABCG1 ST13 VAV1 UNC93A MCM3AP SLC1A3 SERP2 LRP4 SRP54 DYNLL2 FAM76A ADD1 H2AZ2 RGS12 APC PDSS1 KRAS MED18 DGCR6L PPIA APOD SFXN1 NUP58 MECR EPHB1 TAF4 IDH3A MYL6B PUF60 WDR3 UBE2W RBX1 RAB26 FMR1 PPP1CC SLC9A3 RPL32 RBP3 HDC PAIP2 ME3 RPL23 MAP7 WDR7 SPTLC2 TYMS TRAF6 PCSK2 ATP6V1H ATF6 PGAM1 IMPDH2 EBF2 MNT LRP8 AMPH IFT80 ATP2A1 ELOC TREH KIF2B YWHAZ B4GALT1 CAPN9 C1QBP SREK1 FKBP14 PCK2 PTPN11 UBE2N ITGB1 QRSL1 SERBP1 LRP1 CHEK2 SRSF3 TDRKH PPIL4 SNAP25 EIF5B CDKN2B EHMT2 TAF3 UMPS GUCY1A2 KIN PABPC1 NPC1 DDX54 NR1H3 TCERG1 RPL35A DGKI ALDH3B1 POLD2 TLN2 SNRPD2 ATAD3B SPAG7 SMAD1 SERPINI1 NAE1 SYT1 POU3F2 EXOC6B MRPS9 DNAJC5 FASN SLITRK3 UBE2H SRPK2 CALM2 EPN1 DNAJC13 SYN2 NRCAM PPP1R7 GLRB TSPAN18 POR SRA1 GUF1 GFPT1 GPR179 HSPA1B TTK CPD TMX3 PRKAG1 DNAH2 PGM1 RPS10 DNALI1 SIRT1 ACTR6 HK1 PITPNM2 OTX1 PHF10 PPP6C NCAPG ABCF2 XBP1 ABCC1 TSPAN5 SF3B4 RAB37 ITPKB UBE2D2 CTSB UCHL3 DSCAML1 BIRC3 CLGN HARS1 CYRIB SLC4A3 TIMM9 KCNA2 LRIG3 SLC50A1 NELFE HTR4 SDF4 SLC12A6 ADCY6 RAB3GAP2 ME1 CDK10 RAF1 MEF2D ASAP2 DYNC1I2 QKI NKX2-1 RAB35 DEPDC5 ACE GOLPH3 SELENOS MTA1 PPEF2 SYNGR1 EXOC3 COQ7 SUPT4H1 HK2 SHCBP1 UCKL1 FCF1 PIGT RIN2 BEST1 TMEM120A EXOSC10 PUM3 DYNLT1 SEMA6A TPM2 RBM39 ATP8A1 SLC25A4 ATL2 PLEKHF2 MOCS1 RAN SYNE1 DAD1 PPCS COL4A5 FIP1L1 SYNJ1 RAC3 AGAP1 DIS3 FSCN1 SMO TPP2 ATP6V0A4 HAO1 PRKCA MLC1 SPIN1 NUP205 ATXN2 GTF2F1 NR1D1 ADAM9 LHX2 SRRT METTL17 SNRPC EMC9 PPP5C RBPJ YBX1 WIPF2 RNF139 SSRP1 STUB1 PARP1 YIF1B DNAJB4 LONP1 KAT5 TFAP2A DCST2 POMT1 FLOT1 ANAPC2 PTS ABHD2 WNT5A ATAD3A SMAD3 BLVRB PAK1 CHIC2 RAC1 ADCY5 SOD1 HCFC1 NF1 TH GLA SFPQ UNC119 RPS24 PPM1L SPCS3 ABLIM1 CREBL2 ETFA ETF1 SMG6 PTK2 HNRNPL IPMK EXT1 TTN SLC17A9 ACSBG2 CDAN1 PC NUDT9 MEF2A RPL22 FASTKD4 RAP1GDS1 GLUD1 GOLGB1 PIR BIN3 SARS2 MINPP1 ANKRD13B TAOK1 NR2F1 ADAT2 SDE2 TIMM10 STIM1 PFDN4 CSNK1A1 GCH1 PRKG1 TPM3 SLC25A25 RAB27A CYCS NUMB LIN7C C2 CLOCK GET4 POFUT3 RBP1 ACTR1A PROM1 SLC9A8 STXBP5 PACS2 SF3A1 SLC1A2 EPRS1 ACSS2 RNGTT TASP1 PDK3 UBE2K EXOSC5 RRAS2 NDUFA5 ADHFE1 TDP1 RPS28 AMMECR1 TBC1D24 CLSTN1 SNAP29 MRGBP OGDH INTS7 ACP3 CAB39L HTRA2 BMPR1A RPS29 RHOA MGAT1 NSFL1C RNF40 CAMSAP2 XRCC3 SCRIB DNAJC12 GFM2 CHST11 CALB2 SEMA3A APEX1 PDF SALL1 PAK2 CSNK2A1 RSF1 USP31 RPL28 DRAP1 UBR7 PDE4D HSPA2 P4HA1 UPRT DOCK1 PSPH SEC14L5 CHMP4B RAP1GAP CDC73 PSMB3 TPI1 BSG ABI1 TOMM20 GRIK3 POFUT1 DNM1 ANK3 PLSCR1 PAFAH1B2 GNL2 HTR1D MEPCE SLC13A2 FHL2 SNRPA1 MACF1 E2F5 ACTR2 CKAP5 MED19 SBK1 EIF3J PSENEN CSTF2T CACNA1D KPNA2 MKRN1 TUBGCP3 PRUNE1 ASIP HTT ACAA2 ULK2 PSMD1 UGT2B7 MRPS11 HACD3 GAPDH NMD3 SMAD6 TEAD4 MAPT MEGF11 XPO5 MIDN PPP1R16A DDX3X ATP2B3 FBLN2 EIF2S3 DGAT1 TSPAN33 CISD2 PTER MCM6 AKAP17A RAD54L DOHH CHD7 WDR70 ERO1A HR VAPB GLRA3 SMPD1 PPM1A PSMB7 KCNB1 AGO2 XPO7 TRIM71 IGF2BP1 PIP5K1C MSL3 GRWD1 CHAT RSPH4A RBP2 DCK BLM GFPT2 TLCD3B TMEM33 SNX27 IPO4 LMX1A CRK WNT1 LMAN1 ELL PLPP1 MELTF PAPOLA GAP43 TMEM184B OXSR1 DKC1 TAF9B POLR3E FOS POLR3K ATP7A ZC3H14 HSPA1A SPTAN1 VAMP2 LDB2 LYPLA1 CRYAB CSNK1E NAT1 DSCAM EIF1 SMTN POLR2I UBA52 CELF1 DBF4 RAB5C CSK INSR MAB21L1 NTS HNRNPDL WNT9A RUVBL1 OS9 MYBL1 CHD4 FCHO2 DDOST ZFR2 STOM CNOT1 NME1-NME2 MTREX AKIRIN2 B4GALT2 SCN1A NEU1 PPIF ASPH DHFR UBA2 ARF1 HLF PITPNB SASH3 RAB10 CAPRIN1 SRY NCBP1 CACNA2D3 CDC27 DIP2C FARP2 KCNMA1 DAXX E2F1 ZSWIM8 CELSR1 FEZ2 GPC4 RAB3C CSAD IRF2BPL AMPD2 EIF3D RBFOX2 POLR2A NUP98 PRSS8 KAT6A PLCB4 RICTOR TUBG2 HNF4A PPT1 MTHFS ACO2 ATP5MG CASK RAD50 MYC CDK5RAP1 RPS13 COX4I2 TRIO TSPAN17 SUMO3 MAP4K3 CTBP1 CRKL SPEN MED6 NIPSNAP1 AGR2 EIF4H ACTN1 NPY1R RHEB HSPA8 KLHL27 ADARB1 NUP214 PBRM1 PHKG2 ATP13A3 PPIL1 PPP1CB FXR1 DDC SMOX ANP32A POLR1H PNPO GATAD1 ABCC4 ATG5 GABARAP ANKRD39 FERMT2 ZRANB1 CCT3 IQSEC1 DTNB CHRNA4 CDIP1 GPI ANO8 BAIAP3 SP4 DYNC1LI1 RABIF HTR2B SESN3 GALNT7 RNF25 EIF2AK3 PSMC2 DIAPH2 MED1 NEK2 RBMS3 SLC18A2 RPA2 BEST2 CLK2 DPF2 BLOC1S4 SH3BP1 DAZAP1 SFSWAP CHEK1 SLC24A2 RAB18 BKGD PIGS SCARB1 SPOP BLCAP LAMB1 ADAR RPLP2 DUSP10 MARF1 XPO1 MCM3 YRDC GIP NR5A2 COL18A1 ACTA1 FAM20C RAB3GAP1 SUV39H1 NDRG3 SMPDL3B FOXO3 TERF2 CAT XPNPEP1 CDON KIF5A UBE2G2 CD74 CNOT7 TPST1 TXNDC17 LCP1 MYL6 MAX GATAD2B ORAI1 WNT3 UBE2D3 ARHGAP35 MAGOH DCHS1 GALNT1 UTP3 CYB5A MAFK MCM7 RBP4 MRPL45 ATP6V0C SLC24A5 SCP2 CHMP5 BCR IPO7 CNOT3 POPDC2 NOVA1 ELOVL5 GABRB3 MAP2K7 MANF PLD1 PFKM RAD9A GAD2 FADD QPCT DARS2 ALDH6A1 MRPS18B BCAS3 RAB14 HSPB1 RHOB MYB GGA1 PEX19 DNAAF5 GSTA1 RAPH1 SLC29A1 GAD1 SNTG1 PFDN2 NDE1 DHX35 PRPF39 SPN DRC4 TOP3B CCDC12 PTP4A1 HSF2 TRAF3 PRL NIFK MBNL1 PALS1 ATP6V1D EEF1B2 DEK KCTD5 AKAP1 BAG2 PHACTR3 PDE5A PROX1 SLC25A32 REG3G TFAM MARK1 ATP6V1G1 PPP1R3D FZD1 SLC25A37 SSB TK2 TXNRD2 ADCY2 RPS27 DNAJA4 ADGRE1 HDLBP EEF1D UNC13A PARD6G STX7 ZBED1 SPO11 SUPT16H RHOT1 SEC22B SCAMP1 CNOT9 RAC2 BOLL ZFAND6 RGP1 CNIH1 EIF5A MCU CDC20 SNRK NANP EEF1A1 WASF3 SRSF6 RRM1 PCBP3 AP2S1 PUS7 MON2 NOTCH1 ENTPD5 EIF4A2 CP TAGLN3 XRN2 UBR4 CLTA VEGFA STAU2 MSI2 GPR52

Column: 1756-0381-3-7-S1.XLS-gene_lists-Unnamed_1
Genes (229): CDK14 ATRX GATD3 KMT2A GRIA3 ZNF90 TNRC6A PRKAA1 PKD1 HTR2A EDNRA BAIAP3 ATP5MJ STC1 MARCKS JAM2 GAP43 PRPF40A HYI BRD4 TRAP1 TAF15 NFIB STXBP6 LEAP2 FGF1 HIPK3 SRRM2 PRODH ANKRD10 ENTPD1 SGCD CBX5 HYCC1 TMED4 PNN FIS1 PLXNA3 PENK ECM2 FMNL2 SFRP4 COL6A1 CBX7 PAK1 DPYSL3 AGPAT3 TRIP11 PAXBP1 CARF FGF12 TAP1 CELF1 CSTB DLK1 ACTC1 ABCA2 PDGFD SPTBN1 SLC7A8 CRYZL1 ZNF75D CCDC50 WDR4 HOXA3 SH3BP5 TRIO ZNF117 NDRG3 FGD3 SOD2 P2RY1 SEC22C HTATSF1 CDC14B PICALM CTNNA2 EXOC4 COQ8B PIGO TMEM50B STAT3 WSB1 SP1 ARHGAP18 PLXNA4 ATP6V1A MEF2A APP HAUS5 ZFAND5 SIX1 SNRNP70 KRR1 ACTR8 FAM161B WDR36 BTBD8 STAT2 AQP4 MYO1B EPRS1 HMGCS1 PRUNE2 MAPK1 MYL4 SEC14L1 GALNT7 ATP11A MBNL1 PRDM1 SSTR2 CPEB1 WTAP HLA-DOA SNAP25 TGOLN2 DTNBP1 LRP1 NFE2L2 PRMT2 LANCL1 AHCYL1 PRDX3 KIF3A ATF2 SDC3 PANK2 TUB STAT5B TIA1 COLEC12 MORC3 SUMO3 CYRIB MFAP3 G3BP2 HSPH1 JAK1 NPAS2 EZR BCAT2 NMNAT2 SCAMP1 SLC4A7 ARHGDIA GLS RNF38 ARFIP1 CDC42EP3 ABCC1 GABPA HSPA4 TBC1D4 ADCY2 HOXB7 DTX1 KCTD20 LARP4B EIF4G1 ZNF229 TTC3 CSNK1A1 ZNF185 CITED2 VPS35 PGPEP1 TPR CHD4 HLA-DMB PURA LHX3 CPE NCKAP1 MAP6 PPP1R12B SERPINB8 RHOU MBNL2 KLF7 SMARCA2 RAB27A NEBL APTX TCP10L CACNA2D2 TDRKH PRKCA MLLT3 SSBP3 GLUL RDH10 TACC1 RAB11B EGLN1 GART KDM4A PCDH18 LIMK2 FAM13C ZFYVE9 SULF1 HSF1 SRC LSS PDE4DIP RPS21 BRAF PURB MYH11 HIBADH ELMO2 MASP2 TRAPPC10 MCM3AP GNAI3 PSMB2 SP4 RUNX2 RPS6KB1 OXR1 ZEB1 AVL9 ANKFY1 SLC16A1 EIF5A AP3B1 U2AF2 ZNF655

Column: 1756-0381-3-7-S1.XLS-gene_lists-Unnamed_2
Genes (139): ETV5 MSH5 GGH ATP8B1 MCAM CCAR2 NAGA FEM1A OPN3 EMC9 NDE1 POLG SNRPG TP53RK TTYH1 IDI1 ZC4H2 MMD MPPE1 ENTPD4 BCAT1 VGLL2 SHROOM1 C1QTNF5 AVPI1 KCNJ4 KLF15 PPP1R15A FZD8 CHST11 RPL12 NKAIN4 PEX14 SURF1 FBXO10 WDR20 TRMT6 NID1 NXT1 DAZAP1 TRERF1 UBAP2L FTH1 UXT MAP2K2 ABCB4 MRPS34 KRT10 TAGLN2 HM13 GMNN EPOR NDST1 AMFR NDUFB10 BANP HADHA MYBL2 RFC4 NETO1 ZPR1 RNF123 PXDN KHK SNRNP200 NR2F6 VRK1 NT5C2 NOP16 PRELID1 IP6K2 SDK1 PDCD2 LZIC SNAPC5 CENPV MBD1 HTATIP2 MTHFD1L CCDC50 SDF4 CYP2R1 AURKA TRAF2 CPT1B L3MBTL2 EPHA2 DPP9 MFNG ETV4 C19orf53 TAF9 NDUFAF4 FKBP5 SDCBP2 WFS1 CCNB1 TOP3A TRIM35 TUBB6 PLLP IMPA2 IPCEF1 GCLM SNRPA1 MGST1 IRAK1 DUSP16 SNRPA GTF3C3 B3GAT2 PACSIN3 PRPF4 LTAP1 FKBP1B NFX1 SCARB1 GPSM2 GCFC2 CCDC59 NKAPL SHANK3 CDC42BPG GRB10 ATP5MJ LIG3 GDF15 E2F3 TUBGCP3 CDK16 ANGPTL1 B3GALNT1 MGARP ATPAF2 GPX6 RPL31 FOXM1 BCAT2 KLHL7

Column: 1756-0381-3-7-S1.XLS-gene_lists-Unnamed_3
Genes (14): CAPG ACTR3 EEF1G DNM2 CNTN1 CAP1 GLUL ALDH7A1 ALDH4A1 GFAP MSN GLUD1 EZR ENO1

Column: 1756-0381-3-7-S1.XLS-gene_lists-Unnamed_5
Genes (127): ETF1 DDT POLR2B PVRIG ZFYVE9 CASK OCRL CYLD SLC4A8 MOAP1 NRIP1 TTC3 MATR3 LTN1 CD6 NPFF SCG5 AKR1C3 GSTT2 BTG3 DCTD B3GALT2 CYP1B1 SETD4 CD200 TMPO APP TLR6 GSTT1 EIF4H CHMP2B VPS26C ZEB1 NUP58 HEMK1 GLT8D1 SDF2 EXT2 MPC2 OTOR ATP5PO NAE1 CAV1 SLC11A2 FBLN1 INTS10 ASB4 POP5 HAPLN1 CDK10 SGMS1 HSPA13 IFI44 IVNS1ABP PLIN2 INPP5E PYGL SP100 AQP3 SERP1 RAP1A UCHL3 SSTR1 RAB5A TAF4B LAMP2 ITGA6 ATP5PF COX11 SELENOP NOTCH4 SNRPB2 MTERF3 PPP6C DLGAP2 DOK1 ACVR1 POMZP3 BMP6 CROCC CCT8 ASAH1 RNF103 TPM1 RSU1 ABI1 EED MLEC SLC16A1 MFGE8 LIMK2 GPATCH8 PENK KCNJ15 PDXK BLVRA KCTD7 CCR1 PIAS2 SOD1 IL7R ACAP2 PTTG1IP PFDN1 IFNAR2 DYRK1A AKAP8 CREB3L2 U2AF1 GARRE1 LTA4H PHOX2B YAP1 PLOD2 CDC23 NEK9 IL10RB NKX2-2 AIM2 SH3BGR CSTB CSPG5 GCNT1 GPR31 RXYLT1 ALDH2 CDK19

Column: 1756-0381-3-7-S1.XLS-gene_lists-Unnamed_6
Genes (112): CALCOCO2 CYP2A13 NCDN CCL25 NPPB CDH18 SPTBN2 EEA1 NCK2 KIAA2013 IFI35 INPP4A ARAF CALR RGS10 STOML2 FMO3 SPTB DSG1 ADAM22 AQP9 NRL NKX3-2 PAX8 VCP PIGO FAS PPP3R1 HLF PDE3B FARSA GAPDH TMCC2 EIF5AL1 KLF1 NPPA TNPO3 API5 POLR2J3 POLD2 APOBEC1 GCDH CLCN6 NENF RAD23A ADRA1A SBF1 SERPINH1 BAZ2B ARHGEF1 EPCAM SCAPER FMO2 MAPK8 NFATC2IP CHMP2A KIAA0753 LHX1 CCND2 CD44 MYH2 PTPN1 ATOSB ABR MAPK10 PAN2 ARHGAP33 MAST1 POLR2J TFDP2 MAGEA12 VAT1 SLC27A2 KLK10 MCRS1 TIMP2 NPTX2 COLEC10 RND2 MAPKAPK2 EFNB1 MAP2 BRCA1 PLIN1 KANK1 RIF1 MINAR1 PDGFRB PDE5A DNASE2 TPM3 ADAM17 PRKACA SMARCC2 SH3BGRL FANCG PCDH17 GET3 SLC28A2 ALOX12B CDK11B RASA4 TAF6L KDM1A ARNT OVOL2 RIMS1 CYP2D6 AIP ATP10B RCE1 KAT2A
